Gene lists read by software from the paper's tables and supplementary files (Rummagene). Names were converted to human gene symbols, whatever the organism studied; row order is not kept.

Genes (6): AR DKC1 PARN TERT TINF2 UCK2
Column: 00209-2019.nxml--Gene
Caption: years (range 0–10) from the baseline PFT studies; six had PF identified on HRCTs (**table 4**)  Features of patients with dyskeratosis congenita and pulmonary diseaseTINF2AR-RTEL1DKC1UKPARNTERCTERT

Paper: PMC6856494
